Paper: PMC12534238
Gene lists read by software from the paper's tables and supplementary files (Rummagene). Names were converted to human gene symbols, whatever the organism studied; row order is not kept.

Column: 204_2025_Article_4170.nxml-Table_6-Unnamed_0
Genes (5): CYP1A2, CYP2D6, CYP2C19, CYP3A4, CYP2C9
